Paper: PMC9695228
Gene lists read by software from the paper's tables and supplementary files (Rummagene). Names were converted to human gene symbols, whatever the organism studied; row order is not kept.

Column: ijms-23-14312.nxml--Genes
Caption: encode known members of the Hh signaling pathway. The identified genes are presented in **Table 1**  Distribution of Hh signaling components in annelids P. dumerilii and P. elegans (this study), Drosophila, and mouse/human. Note that Drosophila lacks 26 genes known to participate in vertebrate Hh signaling. +, found in the transcriptome; ++, found both in the transcriptome and genome; –, not found in the transcriptome; – –, not found in the transcriptome or genome; ?, not found only in the P. elegans transcriptome; x, not found for this species. For Drosophila and mouse/human, amino acid sequence accession numbers are shown, including sequences used in alignments and phylogenetic analysesHedgehogPatchedSmoothenedGli/CiDispatched1Ski/HHATSCUBEHHIPGAS1Ihog/CDONBoi/BOCSufuFused/STK36Costal2/KIF7/KIF27Slimb/β-TrCPIFT25/HSPB11IFT27IFT38/CLUAP1IFT52IFT54/TRAF3IP1IFT56/TTC26IFT57IFT80IFT81IFT88/PolarisIFT172/WimpleIFT121/WDR35IFT122IFT139/TTC21BIFT140IFT144/WDR19KIF3AKIF3BKAP3/KIFAP3DYNC2H1DYNC2LI1DYNC2I2/WDR34DYNLT2B/TCTEX1D2BBS1BBS2BBS4BBS5BBS7BBS8/TTC8BBS9/PTHB1BBIP1/BBS18ARL6/BBS3LZTFL1TULP3TCTN1TCTN2TCTN3MKS1CC2D2AB9D1TMEM17TMEM107TMEM231AHI1/JouberinEVCEVC2IQCEEFCAB7FUZINTUJBTS17/CPLANE1RSG1/CPLANE2OFD1C2CD3TALPID3DZIP1/IguanaGPR161ARL13BINPP5eRAB23Lophohog
Genes (40): TMEM17 EVC HHIP IFT57 DYNC2H1 B9D1 DYNC2LI1 BBS4 KIF3B GPR161 IFT122 TCTN1 TMEM231 IFT140 TCTN3 IFT27 OFD1 BBS1 TCTN2 CC2D2A INTU EFCAB7 RAB23 LZTFL1 KIF3A IQCE TMEM107 TULP3 FUZ MKS1 IFT52 C2CD3 GAS1 BBS2 EVC2 IFT81 BBS5 ARL13B IFT80 BBS7
